Paper: PMC12562696
Gene lists read by software from the paper's tables and supplementary files (Rummagene). Names were converted to human gene symbols, whatever the organism studied; row order is not kept.

Column: genes-16-01152.nxml-Table_2-Genes
Genes (8): NECAP1, MDH2, FGF12, HNRNPU, SPTAN1, KCNB1, GABRA1, CACNA1A
